Gene lists read by software from the paper's tables and supplementary files (Rummagene). Names were converted to human gene symbols, whatever the organism studied; row order is not kept.

Genes (5): BGLAP GAPDH IL6 IL6R SPP1
Column: 13287_2017_766_MOESM1_ESM.docx-0-Gene
Caption: RNA was extracted using TRIzol reagent (Life Technologies, Carlsbad, CA, USA) on the day **1**  Table S1. Primers used for qRT-PCR. Primer information for gene. (DOCX 15 kb)

Paper: PMC5776773
